Gene lists read by software from the paper's tables and supplementary files (Rummagene). Names were converted to human gene symbols, whatever the organism studied; row order is not kept.

Genes (1109): AAMDC, AASS, ABCA12, ABCA8, ABCC1, ABCF2, ABHD6, ABLIM3, ACACB, ACADL, ACOT7, ACOX2, ACOX3, ACP1, ACP3, ACP5, ACSBG1, ACTA1, ACTC1, ACTG2, ADAM10, ADAM19, ADAMDEC1, ADAP2, ADCY2, ADGRL3, ADH1B, ADIPOQ, ADIRF, ADRA2A, ADRB2, AGFG2, AGR2, AGTR1, AHNAK2, AIM2, AKAP12, AKR1B10, ALAS1, ALCAM, ALDH1A2, ALDH1A3, ALDH3A2, ALDH3B2, ALDH4A1, ALDH6A1, ALG13, ALOX12B, AMD1, AMMECR1, AMPD3, ANG, ANGPTL4, ANKH, AOC3, APOBEC3A, APOBEC3B, APOC1, APOD, APOE, APOL1, APOL6, AQP5, AQP9, ARAP2, AREG, ARF3, ARG1, ARG2, ARHGAP6, ARHGEF10, ARHGEF40, ARSF, ASPA, ASPM, ASPN, ATAD2, ATP10B, ATP12A, ATP1A2, ATP2A3, ATP6V0A4, ATP8A1, AURKA, AURKB, BACH2, BAK1, BCAR3, BCHE, BCL2, BCL2A1, BCL3, BDH1, BHLHE40, BHLHE41, BID, BIRC3, BIRC5, BLNK, BMAL2, BORA, BPY2, BTC, BUB1, BUB1B, C14orf132, C1QB, C1orf115, C1orf116, C1orf21, C21orf91, C6orf62, C7, CA6, CALML3, CAMK2N1, CAPN3, CARD14, CARHSP1, CASP1, CASQ2, CBX7, CCL18, CCL19, CCL2, CCL20, CCL22, CCL27, CCL4, CCL8, CCN5, CCNA2, CCNB1, CCNB2, CCND1, CCNE1, CCNE2, CCR7, CD1A, CD2, CD207, CD24, CD34, CD36, CD3D, CD47, CD48, CD53, CD83, CD8A, CDC20, CDC25B, CDC6, CDCA8, CDH19, CDH3, CDHR1, CDK1, CDK14, CDK5R1, CDKN1C, CDKN3, CDO1, CDSN, CEACAM5, CEACAM6, CEBPD, CEMIP, CENPA, CENPE, CENPF, CENPN, CEP55, CERS6, CES1, CFD, CFH, CH25H, CHAC1, CHEK1, CHI3L2, CHL1, CHP2, CHPT1, CHRDL1, CHRNA9, CIB2, CIDEC, CILP, CKAP4, CKS2, CLCA2, CLCN3, CLDN8, CLEC3B, CLEC7A, CLIC5, CNN1, CNNM4, COBL, COCH, COL21A1, CORO1A, CORO2B, COX7A1, CPE, CRABP2, CRAT, CRCT1, CRIP1, CRIP2, CRY2, CRYAB, CSF2RB, CST6, CST7, CTNNBIP1, CTPS1, CTSB, CTSC, CXCL1, CXCL10, CXCL11, CXCL13, CXCL2, CXCL8, CXCL9, CXCR2, CXCR4, CYB5R2, CYB5R4, CYLD, CYP1B1, CYP24A1, CYP2C18, CYP2E1, CYP2J2, CYP39A1, CYP3A5, CYP4B1, CYP4F8, CYP51A1, CYP7B1, CYTIP, DAAM2, DBN1, DCLK1, DCTD, DCTN5, DDAH1, DDI2, DDX39A, DDX60, DEFB4A, DENND1A, DEPP1, DERL1, DES, DESI1, DHFR, DHRS9, DIMT1, DIO2, DIP2C, DIXDC1, DKK2, DLC1, DLGAP5, DMD, DNAJB2, DNASE1L3, DNM1, DPT, DPYSL3, DSC2, DSG2, DSG3, DTL, E2F8, ECM2, ECPAS, ECT2, EFEMP1, EFHD1, EFNA5, EFNB2, EHD1, EHF, EIF4EBP1, EIF5, ELAPOR1, ELF3, ELL2, ELOA, EMX2, EN1, ENO1, ENO2, ENPP4, ENSA, ENTREP1, EPB41L4B, EPCAM, EPHA2, EPHB2, EPHX3, EPN3, EREG, ERO1A, ESRP2, ESRRG, ETHE1, ETNK1, F12, F3, FA2H, FABP4, FABP5, FABP7, FADS1, FADS2, FAM107A, FAM117A, FAM13A, FAM149A, FAM234B, FANCI, FAR2, FBLN1, FBLN5, FBXW11, FCGBP, FCGR3B, FCMR, FEM1B, FEN1, FERMT1, FERMT2, FGF13, FGF2, FGFBP1, FHL1, FKBP11, FKBPL, FLVCR2, FMO1, FMO5, FNBP1L, FOSL1, FOSL2, FOXC1, FOXE1, FOXM1, FOXO1, FPR1, FRMD4A, FRZB, FSCN1, FST, FUT1, FUT2, FUT3, FXYD1, FXYD6, FZD5, FZD7, G6PD, GABARAPL1, GABRP, GAL, GALNT6, GART, GATA3, GATA6, GBP1, GCH1, GDPD3, GFOD2, GGH, GHR, GINS1, GINS2, GINS3, GK, GK3, GLDC, GLRB, GLRX3, GLUL, GM2A, GMFB, GMPPB, GNA15, GOT1, GPC3, GPC4, GPD1, GPD1L, GPLD1, GPR183, GPRASP1, GPX2, GRPEL1, GSN, GSPT1, GSTA3, GSTM5, GUF1, GYG2, GYS1, GZMA, GZMB, H2AJ, H2AX, H3-3B, HAL, HAO2, HBEGF, HCAR3, HERC6, HIGD1A, HK2, HLA-DPA1, HLA-DQB2, HLF, HMGCS1, HMGCS2, HMMR, HMOX1, HMOX2, HOMER1, HOXA10, HOXC6, HPGDS, HPSE, HS3ST3A1, HSD11B1, HSD17B1, HSD17B2, HSD3B1, HSPA12A, HSPA2, HSPA4, HSPA4L, HSPB7, HSPH1, HTR3A, HUS1, HYAL4, ID1, ID4, IDE, IDH3A, IDO1, IFI16, IFI27, IFI30, IFI35, IFI44, IFI44L, IFI6, IFIH1, IFIT1, IFIT3, IFRD2, IGFBP5, IGFBP6, IKBKE, IL13RA1, IL17A, IL19, IL1B, IL1RN, IL2RG, IL36A, IL36G, IL36RN, IL37, IL4R, ILRUN, INA, INHBB, INPP5A, IRF1, IRF7, IRF8, IRF9, IRS2, ISG15, ISG20, ISLR, ITCH, ITGA7, ITGB5, ITGBL1, ITM2A, ITPR2, IVL, JADE1, JPT1, KANK2, KATNB1, KCNAB1, KCNJ15, KCNK1, KCNK5, KIF11, KIF14, KIF18B, KIF20A, KIF23, KIF2A, KIF2C, KIF4A, KIT, KLF9, KLHL7, KLK1, KLK10, KLK13, KLK6, KLK7, KLK8, KLRB1, KPLCE, KPNA2, KRT15, KRT16, KRT17, KRT18, KRT19, KRT6A, KRT6B, KRT7, KYNU, LAD1, LAMB4, LAMC2, LAMC3, LAMP3, LARP4, LARP4B, LARP6, LCK, LCN2, LCP2, LDLR, LEP, LEPR, LEPROTL1, LGALS2, LGALS3BP, LGALS8, LGR5, LHX2, LILRB2, LIPG, LMCD1, LMNB1, LMNB2, LMOD1, LPL, LRP4, LRP8, LRRC17, LRRC59, LRRC8B, LSP1, LTB, LTB4R, LTBP4, LTF, LYN, LYVE1, LYZ, MACO1, MAD2L1, MAGI2, MAL, MALT1, MAOA, MAP1A, MAP1B, MAP3K9, MAP4K4, MAPK13, MAPK14, MAPKAPK3, MAPT, MATCAP2, MATN2, MCF2L, MCFD2, MCL1, MCM10, MCM4, MCM5, MCTP2, ME1, MED8, MELK, MEOX2, MERTK, MFAP5, MFHAS1, MFN1, MICALL1, MID2, MKI67, MLXIP, MMP1, MMP12, MMP28, MMP7, MMP9, MOCOS, MPHOSPH6, MPZL1, MPZL2, MREG, MRPL12, MRPL35, MRPL42, MSMB, MTCL1, MUC1, MUC7, MX1, MX2, MXD1, MYD88, MYH11, MYH14, MYL9, MYLK, MYO1B, MYO1E, MYO5A, MYO5C, MYOC, N4BP1, N4BP2L1, N4BP2L2, NAMPT, NAP1L2, NAP1L3, NAPG, NBEA, NCALD, NCAPG, NCBP1, NDC1, NDC80, NDRG4, NEK2, NES, NETO2, NFATC1, NFE2L3, NFIB, NLRP2, NLRX1, NMI, NOD2, NOVA1, NPL, NPTX2, NPY1R, NR3C2, NR4A3, NRBF2, NRN1, NTRK2, NUAK1, NUDT4, NUP50, NUSAP1, OAS1, OAS2, OAS3, OASL, OCLN, OGN, OIP5, OLFM1, OLFML2A, OLFML3, OMD, OSBPL3, OSMR, OSR2, OTUB2, OVOL1, P2RY1, P2RY2, P4HTM, PAFAH1B1, PAIP2B, PALM2AKAP2, PAMR1, PANX1, PARD3, PBK, PCDH7, PCK1, PCLAF, PCOLCE2, PCP4, PCSK6, PDCD4, PDE4DIP, PDGFC, PDGFD, PDGFRL, PDLIM3, PDLIM4, PDSS1, PDXK, PDZD2, PDZK1, PDZK1IP1, PECR, PEG3, PELI2, PER1, PEX13, PGBD5, PGD, PGLYRP4, PHLDA2, PHYH, PHYHIP, PI3, PIK3C2G, PIK3R1, PIP, PKP1, PKP3, PLA2G2F, PLA2G3, PLAAT3, PLAGL2, PLAT, PLAUR, PLBD1, PLCB1, PLCB4, PLCD1, PLCXD1, PLEK, PLIN1, PLLP, PLN, PLP1, PLPP3, PLSCR1, PLXNA2, PNP, POLB, POLE2, POLR3G, PON2, POR, POSTN, PPARD, PPARG, PPARGC1A, PPIF, PPOX, PPP1R1A, PPP1R3C, PRC1, PRDM1, PRELP, PRKAR2B, PRKCB, PRKCQ, PRODH, PRR15L, PRR4, PRRG4, PRSS2, PRSS22, PRSS3, PRSS53, PRSS8, PRUNE2, PSMB10, PSMD12, PSME2, PSME3, PSORS1C2, PSPH, PTBP3, PTCH1, PTGER3, PTGIS, PTN, PTP4A1, PTPN21, PTPRC, PTTG1, PUDP, PXMP4, PYCARD, RAB27A, RAB27B, RAB2A, RAB31, RAB38, RAB5A, RAB5IF, RABGGTA, RABIF, RAC2, RAD51AP1, RAI14, RAI2, RALA, RANGAP1, RASGRP1, RBP4, RC3H2, RCAN2, RCC1, RDH16, RECK, REL, RERGL, RETREG1, RGS1, RGS20, RHCG, RHOB, RHOBTB3, RIGI, RIT1, RMND5A, RNASE4, RNASEH1, RNF128, RPL31, RPP40, RPRD1A, RPS6KB2, RRAGD, RRM2, RSAD2, RTN1, RTP4, RUNX1T1, RUVBL1, S100A12, S100A2, S100A7, S100A8, S100A9, S100P, SAMD4A, SAMD9, SAMSN1, SAP18, SAR1A, SAR1B, SBNO2, SCEL, SCGB1D2, SCGB2A1, SCGB2A2, SCO2, SDC2, SDC4, SEC14L1, SEC24A, SEL1L, SEL1L3, SELE, SELENBP1, SELL, SELPLG, SEMA3G, SERHL2, SERPINA1, SERPINA3, SERPINA5, SERPINB1, SERPINB13, SERPINB3, SERPINB4, SERPINB7, SERPINB8, SERPINB9, SFT2D2, SFXN1, SGCE, SGCG, SGK1, SHB, SHC1, SHCBP1, SHROOM2, SLAMF8, SLC12A2, SLC14A1, SLC16A1, SLC16A6, SLC18A2, SLC23A2, SLC26A4, SLC27A2, SLC29A1, SLC2A1, SLC31A1, SLC39A2, SLC39A6, SLC47A1, SLC5A1, SLC6A14, SLC7A1, SLC7A11, SLC7A5, SLCO3A1, SLCO4A1, SLPI, SMAGP, SMC2, SMC4, SMCO4, SMIM7, SMOX, SMPD3, SNCA, SNX1, SOAT1, SOBP, SOCS1, SOD2, SORBS1, SORBS2, SORT1, SOX10, SP110, SPC25, SPCS3, SPON2, SPRR1A, SPRR1B, SPRR3, SPTAN1, SPTBN1, SPTLC2, SPTSSA, SQLE, SQOR, SRGAP2, SRGN, SRM, SRPK1, SSPN, SSR1, ST14, STAM2, STAT1, STAT3, STEAP4, STIL, STIMATE, STK17A, STS, STUM, STXBP6, STYK1, SUB1, SULT2B1, SUSD4, SYBU, SYK, SYNC, SYNCRIP, SYNE1, SYNM, TAGLN, TAP2, TARDBP, TBX3, TCF7L1, TCF7L2, TCN1, TFAP2B, TGFA, TGFBR3, TGM1, TGM3, TIGAR, TIMELESS, TIMM13, TIMP3, TIMP4, TJP1, TK1, TLE1, TLE2, TLE3, TLR2, TM9SF4, TMC5, TMEM165, TMEM185B, TMEM255A, TMEM40, TMEM47, TMOD3, TMPO, TMPRSS11D, TMPRSS11E, TMPRSS4, TNFRSF21, TNFSF10, TNIP3, TNMD, TNS1, TNS2, TNXB, TOLLIP, TOP2A, TP53I3, TP63, TPBG, TPM1, TPM2, TPPP, TPPP3, TPX2, TRAPPC6A, TREX2, TRIB2, TRIM14, TRIM16, TRIM2, TRIM22, TRIM62, TRIP13, TRPC1, TSC22D3, TSPAN7, TSPAN8, TSPYL5, TSR1, TTC39A, TTC9, TTK, TUBB6, TUBG1, TWF1, TXNIP, TYMP, TYMS, UBA6, UBE2C, UBE2G1, UBE2H, UBE2I, UBE2L6, UBE2N, UBE2S, UCHL3, UCK2, UGCG, UGGT1, ULBP2, UNC93A, UPP1, USP18, USP34, UST, VNN1, VPS13D, VSNL1, WARS1, WDR1, WDR77, WFS1, WIF1, WNT5A, WWTR1, XAF1, YIPF6, YKT6, YOD1, ZBED2, ZBTB16, ZBTB20, ZC3H12A, ZC3HAV1, ZDHHC11, ZFAND5, ZFPM2, ZNF107, ZNF165, ZNF273, ZNF395, ZNF415, ZNF423, ZNF557, ZNF573, ZNF770, ZSCAN18, ZWILCH, ZWINT
Column: pone.0044274.s003.xls-list4sig_genes_meta_5studies_cs-Unnamed_1
Caption: cut-offs for all the published studies, we identified 854 up-regulated and 550 down-regulated probe-sets (**Table S2**)  MAD-5 psoriasis transcriptome. DEGs identified by the 5-study meta-analysis.(XLS)  Click here for additional data file

Genes (1753): A2ML1, AAMDC, AASS, ABCA12, ABCA5, ABCA9, ABCC1, ABCC3, ABCD3, ABCF2, ABHD12B, ABHD17C, ABLIM2, ACACB, ACADL, ACADSB, ACER3, ACOT7, ACOX2, ACOX3, ACP1, ACP3, ACP5, ACSBG1, ACSS3, ACTA1, ACTA2, ACTC1, ACTG2, ADAM10, ADAM19, ADAM8, ADAMDEC1, ADAMTSL3, ADAP2, ADCY2, ADD3, ADGRD1, ADGRL3, ADH1B, ADIPOQ, ADIRF, ADRB1, ADRB2, AEN, AFAP1L2, AFF3, AGFG2, AGR2, AGR3, AGTR1, AHCY, AHNAK2, AIM2, AKAP12, AKIRIN2, AKR1B10, AKT3, ALAS1, ALCAM, ALDH1A2, ALDH1A3, ALDH3A2, ALDH3B2, ALDH4A1, ALG13, ALKAL2, ALOX12B, ALOX5AP, AMD1, AMMECR1, AMOTL1, AMPD3, ANG, ANGPTL4, ANKFN1, ANKH, ANKRD13C, ANKRD22, ANKRD29, ANKRD33B, ANKRD36, ANLN, ANXA11, AOC3, APEX2, API5, APOBEC3A, APOBEC3B, APOBEC3G, APOC1, APOD, APOE, APOL1, APOL6, AQP5, AQP9, AR, AREG, ARF3, ARFGEF3, ARG1, ARG2, ARHGAP20, ARHGAP6, ARHGAP9, ARHGEF10, ARHGEF26, ARHGEF28, ARK2N, ARL5B, ARL8B, ARSF, ASCC3, ASF1B, ASPA, ASPM, ASPN, ATAD2, ATG16L2, ATL3, ATOH8, ATP10B, ATP11B, ATP12A, ATP13A4, ATP1A2, ATP6V0A4, ATP6V1G1, AUNIP, AURKA, AURKB, AVEN, AWAT1, BACH2, BAK1, BBS2, BCAR3, BCL2, BCL2A1, BCL3, BCR, BDH1, BEX5, BHLHE41, BICDL2, BIRC3, BIRC5, BLM, BLNK, BMAL2, BOC, BORA, BPY2, BRIP1, BTBD16, BTC, BTNL9, BTRC, BUB1, BUB1B, C11orf52, C12orf56, C12orf75, C14orf132, C1QB, C1QTNF7, C1orf115, C1orf116, C1orf21, C1orf53, C21orf91, C2orf68, C5orf46, C7, C9orf152, C9orf40, CA13, CA6, CAB39L, CADM3, CALD1, CALHM6, CALML3, CAMSAP3, CARD14, CARD16, CARD18, CARD6, CARHSP1, CASP1, CASP5, CASQ2, CAVIN1, CBLC, CBX2, CBX7, CCAR1, CCDC146, CCDC50, CCL18, CCL19, CCL2, CCL20, CCL22, CCL27, CCL4, CCL5, CCL8, CCN5, CCNA2, CCNB1, CCNB2, CCND1, CCNE1, CCNE2, CCNYL1, CCR2, CCR5, CD1A, CD2, CD207, CD24, CD274, CD28, CD34, CD36, CD3D, CD47, CD48, CD53, CD83, CD8A, CDC20, CDC25B, CDC42BPA, CDC42EP1, CDC42EP5, CDC42SE1, CDC45, CDC50A, CDC6, CDCA2, CDCA3, CDCA5, CDCA8, CDH19, CDH26, CDH3, CDHR1, CDK1, CDK5R1, CDKN3, CDO1, CDON, CDSN, CDT1, CEACAM19, CEACAM5, CEACAM7, CEBPD, CEMIP, CENPA, CENPE, CENPF, CENPK, CENPN, CENPW, CEP126, CEP19, CEP55, CEP68, CERS3, CES1, CFAP251, CFAP70, CFH, CFTR, CGNL1, CH25H, CHAC1, CHAC2, CHD2, CHEK1, CHI3L2, CHL1, CHP2, CHPT1, CHRDL1, CHRNA9, CIART, CIB2, CIDEC, CILP, CIMAP1B, CIRBP, CKAP2L, CKAP4, CKS2, CLCA2, CLCN3, CLDN1, CLDN17, CLDN23, CLDN8, CLEC3B, CLEC7A, CLIC5, CLK4, CLN8, CLNS1A, CMBL, CMPK2, CMTM4, CNFN, CNKSR2, CNN1, CNNM4, CNOT9, CNTN4, CNTNAP3, COBL, COCH, COL12A1, COL1A2, COL21A1, COL4A4, COL6A6, COMTD1, COQ4, CORO1A, CORO2B, COTL1, COX5A, COX7A1, COXFA4L3, CPE, CPSF2, CRABP2, CRACDL, CRAT, CRCT1, CREB5, CREBRF, CRIP1, CRIP2, CRISPLD1, CRTAP, CRY2, CRYAB, CSF2RA, CSF2RB, CST6, CST7, CSTB, CTNNBIP1, CTPS1, CTSB, CTSC, CWH43, CXCL1, CXCL10, CXCL11, CXCL13, CXCL14, CXCL17, CXCL2, CXCL8, CXCL9, CXCR2, CXCR4, CXCR6, CYB5R4, CYLD, CYP1B1, CYP27B1, CYP2C18, CYP2E1, CYP2J2, CYP39A1, CYP3A5, CYP4B1, CYP4F22, CYP4F8, CYP7B1, CYSRT1, CYTIP, DAAM2, DACH1, DAPP1, DBN1, DBNL, DCAF16, DCLK1, DCN, DCTD, DCTN5, DCUN1D3, DDAH1, DDHD1, DDIAS, DDIT4L, DDX17, DDX28, DDX39A, DDX52, DDX60, DDX60L, DEFB4A, DENND1A, DENND2D, DENR, DEPDC1, DEPDC1B, DEPP1, DERL1, DES, DESI1, DHFR, DHRS13, DHRS9, DIAPH3, DIO2, DIXDC1, DKK2, DLC1, DLG2, DLG3, DLGAP5, DMD, DNAJC5, DNASE1L3, DNER, DORIP1, DPH3, DPP3, DPYSL3, DR1, DSC2, DSG2, DSG3, DST, DTL, DTNA, DTWD1, DTX3L, DUOXA1, DZIP1L, E2F7, E2F8, EBF1, ECE2, ECPAS, ECRG4, ECT2, EDIL3, EEF2K, EFEMP1, EFHC1, EFHD1, EFHD2, EFNB2, EHD1, EHF, EIF4EBP1, EIF5, ELAPOR2, ELF3, ELL2, ELOA, ELOVL3, ELOVL7, EMC3, EML6, EMX2, EN1, ENO1, ENPP1, ENPP4, ENPP5, ENSA, ENTPD7, ENTREP1, EPCAM, EPDR1, EPHA2, EPHB1, EPHB2, EPHX3, EPN3, EPOP, EPSTI1, ERBB4, EREG, ERO1A, ESRP2, ESRRG, ESYT3, ETHE1, ETNK1, EXO1, EXOSC3, EXPH5, F11R, F12, F3, FA2H, FAABTP, FAAH2, FABP4, FABP5, FABP7, FADS1, FADS2, FAM110C, FAM111B, FAM117A, FAM13A, FAM149A, FAM171B, FAM199X, FAM20A, FAM221A, FAM234B, FAM43A, FANCI, FAR2, FARP1, FBLN1, FBN2, FBXL20, FBXO22, FBXO45, FBXO5, FBXO6, FCGBP, FCGR3B, FCHSD1, FCMR, FEM1B, FEN1, FERMT1, FERMT2, FGD3, FGD4, FGD5, FGFBP1, FGFBP2, FHIP1A, FHL1, FHOD3, FIBIN, FKBP11, FKBP1B, FKBP5, FKBPL, FLG2, FLVCR2, FMO1, FMO5, FOLH1, FOS, FOSL1, FOSL2, FOXC1, FOXE1, FOXM1, FOXO1, FOXRED2, FPR1, FPR3, FREM2, FRMD3, FRMD4A, FRZB, FSCN1, FST, FUT1, FUT2, FUT3, FXYD1, FXYD6, FYB1, FZD5, FZD7, FZD8, G6PD, GABRP, GAL, GALE, GALNT15, GALNT16, GALNT6, GART, GATA3, GATA6, GATB, GBP1, GBP3, GBP5, GBP6, GCH1, GDA, GDPD2, GDPD3, GFOD2, GFRA1, GGH, GINS1, GINS2, GINS3, GJA3, GJB2, GJB6, GK, GK3, GLB1L3, GLDC, GLRB, GLRX3, GLT1D1, GLUL, GM2A, GMFB, GMPPB, GNA15, GNLY, GOLIM4, GOPC, GOSR2, GOT1, GPAM, GPC3, GPC4, GPC6, GPCPD1, GPD1, GPLD1, GPR107, GPR15LG, GPR171, GPR183, GPR65, GPR68, GPRASP1, GPT2, GPX2, GRB14, GRHL1, GRHL3, GRPEL1, GSDMC, GSDME, GSN, GSPT1, GSTA3, GSTM3, GSTM5, GTF2IRD2, GUF1, GXYLT2, GYG2, GYS1, GZMA, GZMB, GZMK, H2AX, H3-3B, HAL, HAO2, HAPLN3, HAPSTR1, HAS3, HBEGF, HCAR3, HCCS, HEATR3, HELLS, HELZ2, HERC5, HERC6, HIF3A, HIGD1A, HJURP, HK2, HLA-DPA1, HLF, HMBS, HMGB3, HMGCS1, HMGCS2, HMMR, HMOX1, HMOX2, HNRNPU, HOMER1, HOXC9, HPGDS, HPSE, HR, HS3ST1, HS3ST3A1, HS3ST3B1, HS3ST6, HSD11B1, HSD17B2, HSD3B1, HSPA12A, HSPA2, HSPA4, HSPA4L, HSPB7, HSPBP1, HTR3A, HUS1, HYAL4, HYLS1, ID1, IDE, IDH3A, IDO1, IFI27, IFI30, IFI35, IFI44, IFI44L, IFI6, IFIH1, IFIT1, IFIT3, IFRD2, IGFBP5, IGFBP6, IGFL1, IGFL2, IKBKE, IKZF1, IL12RB1, IL12RB2, IL13RA1, IL17A, IL17D, IL19, IL1B, IL1RN, IL20, IL2RG, IL32, IL36A, IL36G, IL36RN, IL37, IL4R, IL7R, ILRUN, INA, INHBB, INSYN1, IQGAP3, IRAK2, IRF1, IRF7, IRF8, IRF9, IRS2, IRX1, ISG15, ISG20, ISM1, ITCH, ITGA8, ITGAL, ITGB5, ITK, ITM2A, ITPKC, ITPR2, ITPRIPL2, IVL, JADE1, JAK3, JMY, JPT1, KATNB1, KBTBD8, KCNAB1, KCNJ15, KCNK1, KCNK5, KCNK6, KCNMB4, KCTD11, KCTD21, KCTD4, KDM5A, KDM7A, KIAA1217, KIF11, KIF14, KIF15, KIF18B, KIF20A, KIF21A, KIF23, KIF2A, KIF2C, KIF4A, KIT, KLF8, KLF9, KLHDC1, KLHDC7B, KLHL18, KLHL24, KLHL7, KLK10, KLK13, KLK6, KLK7, KLK8, KLRB1, KMT2C, KNL1, KPNA2, KRT15, KRT16, KRT17, KRT18, KRT19, KRT31, KRT6A, KRT6B, KRT73, KRT77, KRT78, KRT79, KYNU, LACTB, LAD1, LAIR2, LAMB4, LAMC2, LAMC3, LAMP3, LAMTOR4, LANCL2, LARP4, LARP6, LCE3D, LCK, LCN2, LCP2, LDAF1, LDB3, LDLR, LEP, LEPROTL1, LGALS2, LGALS3BP, LGALS8, LGR5, LHX2, LIFR, LILRB1, LILRB2, LIMA1, LIPG, LMCD1, LMNB1, LMNB2, LMO4, LMOD1, LONRF1, LONRF2, LONRF3, LOXL4, LPL, LPP, LRFN5, LRG1, LRP4, LRP8, LRR1, LRRC17, LRRC20, LRRC59, LRRC8B, LRRN1, LSP1, LTAP1, LTB, LTB4R, LTF, LVRN, LYAR, LYN, LYNX1, LYPD5, LYPD6B, LYVE1, LYZ, MACO1, MACROD2, MAD2L1, MAGI1, MAGI2, MALL, MALT1, MAML2, MAOA, MAP1A, MAP1B, MAP3K9, MAP4K4, MAP6, MAPK13, MAPK14, MAPKAPK3, MAPT, MATCAP2, MATN2, MBD1, MBNL2, MBP, MCF2L, MCFD2, MCL1, MCM10, MCM4, MCM5, MCOLN3, MCTP2, MCUB, ME1, MEAK7, MED8, MEGF10, MELK, MERTK, METTL6, METTL9, MFAP5, MFHAS1, MFN1, MGP, MGST1, MICALL1, MICB, MID2, MIMS1, MKI67, MKLN1, MLKL, MLXIP, MMP1, MMP12, MMP28, MMP9, MOCOS, MOXD1, MPHOSPH6, MPZL1, MPZL2, MREG, MROH1, MRPL12, MRPL4, MRPL42, MRS2, MS4A7, MSMB, MTARC2, MTCL1, MTFR2, MTHFD1L, MTURN, MUC1, MUC4, MUC7, MX1, MX2, MXD1, MYADM, MYCBP, MYD88, MYEOV, MYH11, MYH14, MYL9, MYLK, MYO10, MYO1B, MYO5A, MYO9A, MYOC, N4BP1, N4BP2L2, NABP1, NAMPT, NAP1L2, NAP1L3, NAPG, NAT1, NAV3, NBEA, NCALD, NCAPG, NCAPH, NCBP1, NCF2, NCOA7, NDC1, NDC80, NDFIP2, NDNF, NDRG4, NDST1, NEBL, NEDD4L, NEGR1, NEK2, NES, NETO2, NEXN, NFAT5, NFE2L3, NFIB, NFKBIZ, NIPAL4, NKTR, NLRP2, NLRX1, NMI, NOCT, NOD2, NOL3, NOP53, NOS1, NOVA1, NPHP3, NPL, NPM3, NPTX2, NPY1R, NR2F2, NR3C2, NR4A3, NRBF2, NRN1, NRXN1, NRXN3, NSD2, NT5C3A, NTM, NTN1, NTRK2, NUAK1, NUDT5, NUF2, NUMA1, NUP50, NUSAP1, NWD2, OAS1, OAS2, OAS3, OASL, OCLN, OGA, OGN, OIP5, OLFM1, OLFML2A, OMD, OSBPL3, OSR1, OSR2, OTUB2, OVOL1, P2RX1, P2RY1, P2RY2, P4HB, PACC1, PAIP2B, PAK3, PAMR1, PANX1, PAPLN, PAPSS2, PARD3, PARD3B, PARP14, PARP9, PARPBP, PBK, PCDH20, PCDH7, PCDHB16, PCGF5, PCK1, PCLAF, PCM1, PCOLCE2, PCP4, PCP4L1, PCSK6, PDCD6IP, PDE4DIP, PDE9A, PDGFC, PDGFD, PDK3, PDK4, PDLIM4, PDS5A, PDSS1, PDXK, PDZD2, PDZK1, PDZK1IP1, PECR, PEG3, PELI2, PER1, PEX13, PGBD5, PGD, PGLYRP4, PGM2, PGM5, PHF19, PHF3, PHLDA2, PHYH, PHYHD1, PHYHIP, PI15, PI3, PI4K2A, PIEZO2, PIGX, PIK3C2G, PIK3R1, PIP, PITPNA, PITPNC1, PKP1, PKP3, PLA2G2F, PLA2G3, PLAAT3, PLAC8, PLAC9, PLAGL2, PLAT, PLAU, PLAUR, PLBD1, PLCB4, PLCD1, PLCXD1, PLCXD2, PLEK, PLEKHA6, PLEKHG5, PLEKHH1, PLGRKT, PLIN1, PLIN4, PLIN5, PLLP, PLN, PLP1, PLPP3, PLSCR1, PLXNA2, PM20D1, PML, PNISR, PNP, PNPLA3, PNPO, PNPT1, POLB, POLE2, POLR3G, PON2, POR, POSTN, POU2F3, POU6F1, PPA2, PPARG, PPARGC1A, PPARGC1B, PPFIBP1, PPIF, PPIL1, PPM1A, PPP1R14A, PPP1R1A, PPP1R1B, PPP1R2, PPP1R3C, PPP2R2B, PRC1, PRDM1, PRELID1, PRELID3B, PRELP, PREP, PRF1, PRIMA1, PRKAA2, PRKCB, PRKCQ, PRKRA, PRLR, PRODH, PRPF18, PRR15L, PRR4, PRR9, PRRG4, PRSS2, PRSS22, PRSS27, PRSS3, PRSS53, PRSS8, PRUNE2, PSAPL1, PSD3, PSMB10, PSMD12, PSME2, PSME3, PSORS1C2, PSPH, PTAFR, PTGER3, PTGR1, PTN, PTP4A1, PTPN21, PTPN22, PTPRC, PTPRF, PTTG1, PUDP, PUS10, PUSL1, PXMP4, PYCARD, RAB10, RAB27A, RAB27B, RAB31, RAB35, RAB38, RAB5A, RAB5IF, RAB7B, RABGAP1L, RABGGTA, RABIF, RABL3, RAC2, RAD51, RAD51AP1, RAET1E, RAI14, RAI2, RALGPS2, RANGAP1, RASAL2, RASGRP1, RASSF6, RBBP6, RBM25, RBM5, RBP4, RC3H2, RCAN2, RCC1, RDH12, RDH16, REL, RERGL, RETREG1, REV3L, RGMB, RGS1, RGS20, RHBDL2, RHCG, RHOB, RHOBTB3, RHOG, RHPN2, RIGI, RIPOR3, RIT1, RLIG1, RNASE4, RNASE7, RNASEH1, RND1, RNF128, RNF180, RNMT, RNPC3, ROPN1, RORA, RORC, RPL27A, RPL31, RPL37, RPP40, RPRD1A, RPS6KA4, RPS6KB2, RRM2, RSAD2, RTN4, RTP4, RUBCNL, RUNX1T1, RUVBL1, S100A12, S100A2, S100A7A, S100A8, S100A9, S100P, SACK1A, SACK1D, SAMD8, SAMD9, SAMD9L, SAMSN1, SAR1A, SAR1B, SASH3, SBNO2, SCARA5, SCD5, SCEL, SCGB1D2, SCGB2A1, SCGB2A2, SCIN, SCN7A, SCO2, SDC2, SDC4, SDCBP2, SDR9C7, SEC14L1, SEC24A, SEC61A1, SEH1L, SEL1L3, SELE, SELENBP1, SELENOI, SELL, SELPLG, SEMA3E, SEMA3G, SEMA4A, SEMA6A, SEMA7A, SERHL2, SERPINA1, SERPINA12, SERPINA3, SERPINB1, SERPINB12, SERPINB13, SERPINB3, SERPINB4, SERPINB7, SERPINB8, SERPINB9, SERTAD1, SERTAD4, SESN2, SESTD1, SF1, SFT2D2, SFXN1, SGCE, SGCG, SGK2, SGMS2, SGO2, SGPP2, SH3BGRL2, SH3GL3, SHB, SHC1, SHCBP1, SHFL, SHROOM2, SKA2, SLAMF7, SLAMF8, SLC14A1, SLC16A1, SLC16A10, SLC16A6, SLC18A2, SLC22A15, SLC23A2, SLC25A16, SLC25A36, SLC26A2, SLC26A4, SLC26A9, SLC27A2, SLC27A4, SLC28A3, SLC2A1, SLC2A13, SLC30A1, SLC30A9, SLC31A1, SLC35E4, SLC37A2, SLC39A2, SLC39A6, SLC44A1, SLC46A2, SLC5A1, SLC60A1, SLC6A14, SLC7A11, SLC7A5, SLC8A1, SLCO3A1, SLCO4A1, SLCO4C1, SLFN5, SLIT2, SLITRK4, SLITRK6, SLPI, SMAGP, SMARCA2, SMC2, SMC4, SMCO4, SMIM7, SMOX, SMPD3, SMURF2, SNCA, SNRPA1, SNRPN, SNTB1, SNX1, SNX10, SOAT1, SOBP, SOCS1, SOCS3, SOD2, SORBS1, SORBS2, SORD, SORT1, SOST, SOX6, SOX7, SOX8, SP110, SP8, SPAG5, SPAG9, SPART, SPC25, SPCS3, SPIDR, SPIN4, SPIRE1, SPOCK2, SPRN, SPRR1A, SPRR1B, SPRR2G, SPRR3, SPRY2, SPRYD4, SPTAN1, SPTBN1, SPTLC2, SPTSSA, SQLE, SQOR, SRD5A3, SRGAP1, SRGAP2, SRGAP2C, SRGN, SRM, SRXN1, SSPN, ST14, ST6GALNAC1, ST7L, ST8SIA4, STAM2, STARD4, STAT1, STAT3, STEAP4, STIL, STIMATE, STK17A, STS, STUM, STX6, STXBP6, STYK1, SUB1, SULT2B1, SUN1, SUSD2, SUSD4, SVIP, SYBU, SYNCRIP, SYNE1, SYNM, SYNPO2, SYT17, SYT8, TACC1, TAFA5, TAGLN, TAP2, TARDBP, TBX3, TC2N, TCF7L1, TCF7L2, TCN1, TDO2, TDP1, TEAD4, TENT2, TEX101, TFAP2B, TFDP1, TGFA, TGFBR3, TGM1, TGM3, THAP2, THBD, THRSP, TIGAR, TIMELESS, TIMM13, TIMP3, TIMP4, TK1, TLCD4, TLE1, TLE2, TLE3, TLR2, TM9SF4, TMC5, TMEM106B, TMEM116, TMEM117, TMEM132C, TMEM139, TMEM165, TMEM167A, TMEM171, TMEM178A, TMEM185B, TMEM237, TMEM255A, TMEM33, TMEM40, TMEM45B, TMEM47, TMEM54, TMEM86A, TMPO, TMPRSS11D, TMPRSS11E, TMPRSS4, TNFRSF21, TNFSF10, TNIP3, TNMD, TNNI2, TNNT2, TNPO1, TNS1, TNS2, TNXB, TOLLIP, TOP2A, TOP6BL, TOX3, TP53I3, TP53RK, TPBG, TPM1, TPM2, TPPP, TPPP3, TPX2, TRA2A, TRAF3IP3, TRAK2, TRAM1L1, TRIM14, TRIM16, TRIM2, TRIM22, TRIM45, TRIM62, TRIM69, TRIM7, TRIM73, TRIP13, TROAP, TRPC1, TSC22D3, TSEN15, TSLP, TSPAN2, TSPAN7, TSPAN8, TSPYL5, TSR1, TTC14, TTC39A, TTC9, TTK, TUBB6, TUBG1, TUBG2, TXNDC17, TXNIP, TXNL4B, TYMS, U2SURP, UACA, UBA6, UBE2C, UBE2G1, UBE2L6, UBE2N, UBE2T, UBE3B, UBE3C, UBN2, UCHL3, UCK2, UGCG, UGGT1, UHRF1, ULBP2, UNC93A, UPP1, USP18, USP2, USP34, USP38, USP47, USP6NL, UST, VAPA, VIT, VKORC1L1, VMP1, VNN1, VPS13C, VRK2, VSIG10L, VSNL1, VTI1A, WARS1, WDFY4, WDR33, WDR4, WDR5, WDR53, WDR72, WDR77, WEE1, WFDC12, WFDC3, WFS1, WIF1, WNT5A, WWTR1, XAF1, XDH, XG, XKRX, XPO4, XPO7, YIF1B, YKT6, YLPM1, YOD1, ZBED2, ZBTB10, ZBTB16, ZBTB20, ZBTB38, ZC3H12A, ZC3H6, ZC3HAV1, ZCCHC10, ZDHHC11, ZDHHC21, ZEB1, ZFAND5, ZFPM2, ZFYVE16, ZKSCAN1, ZNF165, ZNF177, ZNF273, ZNF302, ZNF415, ZNF493, ZNF540, ZNF557, ZNF559, ZNF573, ZNF652, ZNF655, ZNF677, ZNF704, ZNF710, ZNF84, ZNF844, ZNF91, ZSCAN18, ZSCAN31, ZWINT
Column: pone.0044274.s004.xls-Sheet1-Unnamed_1
Caption: downstream analysis. The transcriptome for 133plus2 (MAD-3) encompassed 1412 up-regulated and 959 down-regulated probe-sets (**Table S3**)  MAD-3 psoriasis transcriptome. DEGs identified by the 3-study meta-analysis.(XLS)  Click here for additional data file

Genes (46): ADAMDEC1, AKR1B10, ATP12A, BTC, C5orf46, CCL20, CCL27, CLDN8, CXCL8, DEFB4A, ELOVL3, FABP7, GAL, GPR15LG, HMGCS2, HPSE, HS3ST6, HSD11B1, IGFL1, IL36G, IL37, KLK6, KRT77, KYNU, LCN2, LTF, MACROD2, MSMB, MUC7, OASL, PAMR1, PI3, PM20D1, RHCG, S100A12, S100A7A, S100A9, SCGB2A1, SERPINB3, SERPINB4, TCN1, THRSP, TMPRSS11D, WDR72, WIF1, ZBTB16
Column: pone.0044274.pdf-0-Symbol

Genes (7): BACH2, CYB5R2, MERTK, P2RX1, PPARG, PTPN22, SRGAP1
Column: pone.0044274.pdf-4-Unnamed_1

Genes (10): ACTC1, CCL27, CLDN8, CXCL9, IFI44L, KYNU, NLRP2, RSAD2, SERPINB3, TCN1
Column: pone.0044274.s007.pdf-0-Unnamed_0
Caption: error, estimated by a 5-fold cross-validation, was 1.3% and below 2% in all studies (**Table S6**)  The 20 “classification” genes selected by MTGDR procedure. A. Estimated coefficients for each gene in each study. B. Misclassification error rates in each study and an overall error rate using a 5-fold cross-validation.(PDF)  Click here for additional data file

Genes (10): AKR1B10, CHRNA9, CXCL10, CYP2E1, KLRB1, MUC7, POSTN, S100A12, SERPINB4, VNN1
Column: pone.0044274.s007.pdf-0-Symbol

Genes (10): E2F1, FOSL1, IRF7, NANOG, NR0B2, RELA, STAT1, STAT2, STAT3, TBX21
Column: pone.0044274.s006.pdf-1-Unnamed_0
Caption: identified several transcription factors (TF) as being significantly activated or inhibited in this transcriptome (**Table S5**)  Transcription Factors predicted to be Activated/Inhibited by IPA analysis.(PDF)  Click here for additional data file

Paper: PMC3434204
